Paper: PMC13769539
Gene lists read by software from the paper's tables and supplementary files (Rummagene). Names were converted to human gene symbols, whatever the organism studied; row order is not kept.

Column: mmc1.docx-3-Target_gene
Genes (6): CXCL8 FLG HMOX1 IL1A RPLP0 YWHAZ
